Paper: PMC11289998
Source: Rummagene, which extracts columns of genes from supplementary tables. Genes are given as human symbols even where the study used another organism, and not in the table's order.

Column: 40364_2024_Article_621.nxml-Table_1-Member
Genes (15): DOT1L, EZH1, EZH2, KMT5A, MECOM, NSD1, NSD3, PRDM1, PRDM16, PRDM2, SETD1A, SETD1B, SETDB1, SUV39H1, SUV39H2
